Paper: PMC6417287
Gene lists read by software from the paper's tables and supplementary files (Rummagene). Names were converted to human gene symbols, whatever the organism studied; row order is not kept.

Column: LSA-2018-00283.nxml--Gene; LSA-2018-00283.nxml--Name
Caption: sequence (genomic location of introduced GBSs listed in Table 5). gRNAs for genome editing (**Table 6**)  gRNA sequences for gene editing and activation by dCas9-SAMGILZIL1R2GYPCIL1BVSIG1
Genes (5): VSIG1, IL1B, IL1R2, GYPC, TSC22D3
